Paper: PMC11098378
Gene lists read by software from the paper's tables and supplementary files (Rummagene). Names were converted to human gene symbols, whatever the organism studied; row order is not kept.

Column: ppat.1012010.s003.xlsx-2F_-_Summary-Unnamed_0
Genes (9): PRPF6, CRTC1, RNF214, SHOC2, BRD7, SLU7, PSMC1, HELZ, MRPL49
